Gene lists read by software from the paper's tables and supplementary files (Rummagene). Names were converted to human gene symbols, whatever the organism studied; row order is not kept.

Genes (8): EZH2 H1-3 CXCR4 MYD88 CD79B PIM1 H1-4 TP53
Column: BLOODA_ADV-2022-008876-mmc2.xlsx-ST3_dNdS-Supplementary_Table_3_Mutational_drivers_obtained_by_dNdScv
Caption: Supplemental Table

Genes (21): H2BC5 PTPRZ1 H3C14 H3C13 H3C7 H3C10 H3C8 IBTK H3C3 H3C6 H3C12 H3C2 EPHA7 SPAM1 H1-2 PIK3CA H3C1 TENT5A H3C11 H3C4 H3-4
Column: BLOODA_ADV-2022-008876-mmc2.xlsx-ST5_GISTIC-Unnamed_3
Caption: Supplemental Table

Paper: PMC10027506
